Source: Rummagene, which extracts columns of genes from supplementary tables. Genes are given as human symbols even where the study used another organism, and not in the table's order.

Genes (88): PARVB, MMP9, C9, ASPN, LGALSL, HSPA5, APCS, LBP, BLVRA, DAG1, C1RL, ERCC3, ESD, ENO1, FCGBP, GPLD1, HPSE, CD163, CSRP1, PF4, LTBP1, PPBP, LGALS3BP, BPGM, EEF1G, CRP, CPN1, APOA4, MPO, NME1, EPX, LRG1, ORM2, LCN2, COTL1, CRISP3, IGFBP5, MBL2, CALD1, EFNB1, IGFBP3, MSLN, ANXA7, CALU, CKM, APOA1, CFHR5, CLEC3B, MMRN1, C5, PDLIM1, ACTB, BCAM, C6, APOC3, C3, CFI, FGG, CD14, CFHR2, FGB, C4BPB, C2, ITIH3, ALAD, CTTN, C1R, CFL1, HPR, PPIA, BIN2, MRC1, EFEMP1, FCN2, NID1, F11, CALR, LTF, HP, CTSD, PLEK, MNDA, PF4V1, A2M, C4BPA, ITGA2B, CFHR3, PFN1
Column: 41597_2024_3536_MOESM1_ESM.xlsx-Sheet1-Table_S1_Differential_expression_analysis_results_of_the_codysregulated_proteins_CDPs_in_tissue_and_serum_between_HGSOC_and_healthy_samples

Genes (13): HYOU1, SUPT20H, YWHAZ, TUBA8, ARF1, MAPRE2, MSLN, SRP68, EEF1G, ACP2, COTL1, RAB1B, TAGLN2
Column: 41597_2024_3536_MOESM3_ESM.xlsx-CDP_Cluster1_Markers-Table_S3A_CDP_Cluster_1_marker_lists_extracted_from_machine_learning_based_recusrive_feature_selection

Genes (10): BCAM, TAGLN2, RAB1B, PPIA, RBM12, PFN1, COTL1, CTTN, EEF1G, MSLN
Column: 41597_2024_3536_MOESM3_ESM.xlsx-CDP_Cluster1_Markers-Unnamed_1

Genes (5): BCAM, COTL1, RAB1B, TAGLN2, PFN1
Column: 41597_2024_3536_MOESM3_ESM.xlsx-CDP_Cluster1_Markers-Unnamed_2

Genes (58): RBP4, CNDP1, PROS1, C1QC, CPN1, APOF, C4A, SAA1, LCN2, ABI3BP, MASP1, MBL2, CRTAC1, LUM, AHSG, HGFAC, COL6A2, C3, CFD, LYZ, S100A4, F10, C1RL, F9, C2, KRT10, CFHR3, ISLR, HPR, C4BPB, CFHR1, ORM1, CFH, MMRN1, CRISP3, TIMP2, SSC5D, KNG1, F5, AZGP1, LTBP1, CFHR2, PLG, C1S, PLTP, C8B, NID1, C7, TNXB, CFP, PROZ, HPX, ERAP2, PRG4, LAMB2, CFI, APOD, CRP
Column: 41597_2024_3536_MOESM3_ESM.xlsx-CDP_Cluster2_Markers-Table_S3B_CDP_Cluster_2_marker_lists_extracted_from_machine_learning_based_recusrive_feature_selection

Genes (10): BCHE, MMP9, TIMP2, S100A4, CPN2, KNG1, ORM1, CRTAC1, CRISP3, PLG
Column: 41597_2024_3536_MOESM3_ESM.xlsx-CDP_Cluster2_Markers-Unnamed_1

Genes (32): HPR, CRTAC1, KRT10, F5, COL6A2, HGFAC, CPB2, SSC5D, C8B, LCN2, CNDP1, CPN2, APOD, CFI, PRG4, CFH, F12, ORM1, C4BPB, PLG, APOF, COL6A6, F10, HPX, LYZ, MBL2, AZGP1, C7, AHSG, CFHR2, BCHE, VWF
Column: 41597_2024_3536_MOESM3_ESM.xlsx-CDP_Cluster2_Markers-Unnamed_3

Paper: PMC11199488
